Gene lists read by software from the paper's tables and supplementary files (Rummagene). Names were converted to human gene symbols, whatever the organism studied; row order is not kept.

Genes (5): BCL6 CASP3 CASP9 FOXO3 GAPDH
Column: jast-66-5-1010.nxml-Table_1-Genes

Paper: PMC11466732
